Paper: PMC7292205
Source: Rummagene, which extracts columns of genes from supplementary tables. Genes are given as human symbols even where the study used another organism, and not in the table's order.

Column: fonc-10-00803.nxml--Gene_Symbol
Caption: 32 genes that are significantly associated with the two molecular subtypes. As listed in **Table 3**  Description of 32 gene annotationGPR183IGHMP2RX5CCL22FCMRSH3BP5JADE3BATFBLNKDOCK10AICDATOX2MIR155HGNLRP7FAM129CMPEG1BCL6CR2LMO2LRMPMMEMYBL1RGS13TUBB2AUCHL1XISTCILPCD83STAG3RGCCVPREB3HOPX
Genes (29): LMO2, BCL6, RGCC, STAG3, RGS13, MPEG1, P2RX5, MYBL1, SH3BP5, DOCK10, TOX2, BLNK, VPREB3, NLRP7, BATF, UCHL1, HOPX, FCMR, CD83, CILP, MME, JADE3, NIBAN3, CCL22, AICDA, IRAG2, TUBB2A, GPR183, CR2
